Paper: PMC11735864
Gene lists read by software from the paper's tables and supplementary files (Rummagene). Names were converted to human gene symbols, whatever the organism studied; row order is not kept.

Column: 41598_2024_83925_MOESM1_ESM.xlsx-Supplementary_TableS1-Table_S1_The_List_of_ERSRGs
Genes (2102): ABCA1 ABCB1 ABCB6 ABCC1 ABCC6 ABCC8 ABCD1 ABCD4 ABCG1 ABCG2 ABL1 ACBD3 ACE ACE2 ACER1 ACER3 ACHE ACO1 ACP1 ACSL3 ACSL4 ACTA1 ACTB ACTC1 ACTG1 ACTN1 ADAM10 ADAM17 ADAMTS13 ADAMTSL1 ADCYAP1 ADIPOQ ADM ADORA2A ADRB1 ADRB2 AFG3L2 AGER AGL AGO1 AGO2 AGPAT1 AGPAT2 AGR2 AGR3 AGT AGTR1 AHCY AHCYL1 AHR AHSA1 AHSG AIFM1 AIMP1 AKAP6 AKAP9 AKR1A1 AKR1B1 AKT1 ALB ALDH2 ALDH3A2 ALDH9A1 ALDOA ALG1 ALG10 ALG13 ALG14 ALG2 ALG6 ALK ALOX5 ALPL ALPP AMBP AMFR ANG ANK1 ANK2 ANKLE2 ANKS4B ANO3 ANP32A ANTXR2 ANXA1 ANXA2 ANXA5 APAF1 APEX1 APOA1 APOB APOE APOH APOL1 APP APRT AQP11 AQP2 AQP4 AQP8 AR ARCN1 AREG ARF1 ARF3 ARF4 ARF6 ARFGAP2 ARG1 ARL6IP1 ARL6IP5 ARNT ARRB1 ARSA ARSH ARV1 ASNS ASPH ASS1 ATF1 ATF2 ATF3 ATF4 ATF6 ATF6B ATG14 ATG2A ATG2B ATG4B ATG4D ATG5 ATG7 ATG9A ATL1 ATL2 ATL3 ATM ATP11C ATP13A1 ATP13A2 ATP1A1 ATP1A2 ATP1A3 ATP1B1 ATP2A1 ATP2A2 ATP2A3 ATP2C1 ATP2C2 ATP5F1A ATP5F1B ATP5MK ATP6AP2 ATP7A ATP7B ATP8B1 ATR ATXN2 ATXN2L ATXN3 AUP1 AVP AVPR2 B2M B3GLCT BACE1 BACH1 BAD BAG1 BAG2 BAG3 BAG6 BAK1 BAX BBC3 BCAP29 BCAP31 BCHE BCL10 BCL2 BCL2A1 BCL2L1 BCL2L10 BCL2L11 BDNF BECN1 BET1 BFAR BGLAP BICD2 BID BIK BIRC2 BIRC3 BLTP1 BLVRA BLZF1 BMP2 BMP6 BNIP1 BNIP3 BOK BRAF BRCA1 BRCA2 BRSK2 BSCL2 BSG BTF3 BTRC C18orf32 C19orf12 C1QBP C2CD2L C3orf52 C6orf120 C9orf72 CACNA1A CACNA1C CACNA1S CALCA CALHM1 CALM1 CALM2 CALM3 CALR CALU CAMK2A CAMK2B CAMK2D CAMK2G CAMLG CAND1 CANT1 CANX CAPN1 CAPN2 CAPN3 CAPRIN1 CAPZB CASC3 CASP1 CASP12 CASP2 CASP3 CASP4 CASP7 CASP8 CASP9 CASQ1 CASQ2 CASR CAST CAT CAV1 CAV2 CAV3 CBS CBY1 CCAR2 CCDC47 CCDC88A CCDC88B CCK CCL2 CCN1 CCN2 CCNA2 CCNB1 CCND1 CCR5 CCT2 CCT3 CCT4 CCT5 CCT7 CCT8 CD1D CD36 CD4 CD40 CD59 CD74 CD79A CDC37 CDC42 CDC50A CDH1 CDH2 CDIPT CDK1 CDK2 CDK4 CDK5 CDK5RAP3 CDK6 CDKAL1 CDKN1A CDKN1B CDKN2A CDKN3 CDNF CEBPA CEBPB CEBPD CEBPG CEMIP CERCAM CERS1 CERS2 CERS4 CERS6 CERT1 CES1 CFH CFLAR CFTR CGAS CGRRF1 CHEK1 CHEK2 CHERP CHGA CHKA CHP1 CHRM3 CHRNE CHUK CIRBP CISD2 CKAP4 CLCC1 CLCN1 CLCN4 CLEC4A CLGN CLIC1 CLN3 CLN5 CLN6 CLN8 CLPTM1 CLPTM1L CLSPN CLSTN3 CLTC CLU CNBP CNEP1R1 CNIH4 CNR1 COL1A1 COL1A2 COL2A1 COL4A1 COL4A3 COL7A1 COLGALT1 COMP COMT COPA COPB1 COPB2 COPE COPG1 COPG2 CORO1C COX5A COXFA4 CP CPEB4 CPQ CPT2 CRAT CREB1 CREB3 CREB3L1 CREB3L2 CREB3L3 CREB3L4 CREBBP CREBRF CRELD2 CRH CRHBP CRHR1 CRHR2 CRP CRTAP CRYAB CS CSDE1 CSE1L CSNK1A1 CSNK1D CSNK2A1 CSNK2A2 CSNK2B CST3 CSTB CTDNEP1 CTH CTNNB1 CTSA CTSB CTSD CTTN CUL1 CUL3 CXCL1 CXCL8 CXCR4 CYB561D2 CYB5A CYB5R3 CYB5R4 CYBA CYBB CYCS CYGB CYP17A1 CYP19A1 CYP1A1 CYP1A2 CYP1B1 CYP21A2 CYP2A6 CYP2B6 CYP2C19 CYP2C8 CYP2C9 CYP2D6 CYP2E1 CYP2J2 CYP3A4 CYP46A1 CYP51A1 DAB2IP DAD1 DAPK1 DAXX DBH DBI DCD DCN DCSTAMP DCTN1 DDB1 DDIT3 DDIT4 DDOST DDRGK1 DDX1 DDX39B DDX3X DDX6 DEGS1 DELE1 DERL1 DERL2 DERL3 DES DGAT1 DGAT2 DHCR24 DHCR7 DHDDS DHRS7 DHX36 DHX9 DIABLO DIO2 DIPK1C DIS3 DLD DLG1 DLST DMD DMPK DNAH8 DNAJA1 DNAJA2 DNAJB1 DNAJB11 DNAJB12 DNAJB14 DNAJB2 DNAJB4 DNAJB6 DNAJB9 DNAJC10 DNAJC16 DNAJC3 DNM1L DOLK DPAGT1 DPM1 DPM2 DPM3 DRD1 DRD2 DRD4 DSG2 DSP DSPP DST DUOXA1 DUSP1 DUSP19 DYNC1H1 DYRK1A DYSF E2F1 EBP ECPAS EDEM1 EDEM2 EDEM3 EDN1 EDNRB EEF1A1 EEF1B2 EEF1D EEF1G EEF2 EEF2K EGF EGFR EGLN1 EGR1 EIF1 EIF2A EIF2AK1 EIF2AK2 EIF2AK3 EIF2AK4 EIF2B1 EIF2B3 EIF2B4 EIF2B5 EIF2S1 EIF2S2 EIF2S3 EIF3B EIF4B EIF4E EIF4G1 EIF5A EIF5B ELANE ELAVL1 ELN ELOB ELOC ELOVL1 ELOVL2 ELOVL4 ELOVL5 ELOVL7 EMC1 EMC10 EMC2 EMC3 EMC4 EMC6 EMC7 EMC8 EMC9 EMD ENDOG ENG ENO1 ENO2 ENPP1 ENTPD5 EOGT EP300 EPAS1 EPHA3 EPHX1 EPM2A EPO ERAP1 ERAP2 ERBB2 ERCC6 ERGIC1 ERGIC2 ERGIC3 ERLEC1 ERLIN1 ERLIN2 ERMARD ERMP1 ERN1 ERN2 ERO1A ERO1B ERP27 ERP29 ERP44 ESR1 ESYT1 ESYT2 ETFA ETFB EXOSC3 EXOSC8 EXOSC9 EXT1 EXTL2 EZH2 EZR F10 F2 F3 F5 F7 F8 F9 FAAH FABP4 FADS1 FAF1 FAF2 FAM120A FAM20C FANCD2 FAS FASLG FASN FBN1 FBXO6 FBXW7 FDFT1 FGA FGB FGF1 FGF2 FGF21 FGFR1 FGFR3 FGFR4 FH FHOD1 FICD FIS1 FITM2 FKBP10 FKBP14 FKBP1A FKBP1B FKBP2 FKBP4 FKBP5 FKBP7 FKBP8 FKBP9 FKRP FLNA FLNB FLT1 FLT3 FMR1 FN1 FNDC5 FOS FOXA2 FOXM1 FOXO1 FOXO3 FOXRED2 FSCN1 FTL FURIN FUS FXR1 G3BP1 G3BP2 G6PC1 G6PC2 G6PC3 G6PD GAA GABARAP GABARAPL1 GABARAPL2 GABRA1 GABRG2 GAD2 GADD45A GAL GANAB GAPDH GAS6 GBA1 GBA2 GBF1 GCH1 GCLC GCN1 GDF15 GDI2 GET1 GET3 GET4 GFAP GFPT1 GGCX GGT1 GH1 GHRL GJA1 GJB1 GJB2 GLA GLO1 GLRX GLRX2 GLRX3 GLUD1 GNB1 GNPTAB GNRHR GOLGA2 GOLGB1 GOLPH3 GOLT1A GORASP1 GORASP2 GOSR1 GOSR2 GP1BA GPAA1 GPAM GPAT3 GPER1 GPI GPR37 GPX1 GPX4 GPX7 GPX8 GRAMD1A GRAMD1B GRB2 GRIA1 GRIA2 GRIN1 GRIN2A GRIN2B GRINA GRN GRP GSK3A GSK3B GSN GSR GSTM1 GSTM2 GSTM3 GSTP1 GTF2I GUSB GYS1 H1-4 H2AC18 H2AX H4C1 H4C16 H6PD HABP4 HACD2 HACD3 HACE1 HACL2 HADHA HADHB HAMP HAS2 HAX1 HBB HBG2 HCRT HDAC1 HDAC6 HERPUD1 HERPUD2 HEXA HFE HIF1A HIKESHI HIPK2 HLA-A HLA-B HLA-C HLA-DPB1 HLA-DQA1 HLA-DRA HLA-DRB1 HLA-DRB5 HLA-G HM13 HMGA1 HMGB1 HMGCL HMGCR HMOX1 HMOX2 HNF4A HNRNPA1 HNRNPA2B1 HNRNPAB HNRNPD HNRNPH1 HNRNPK HNRNPL HNRNPM HNRNPR HNRNPU HP HRAS HRC HSD11B1 HSD11B2 HSD17B10 HSD17B12 HSD17B2 HSF1 HSF2 HSP90AA1 HSP90AB1 HSP90B1 HSPA13 HSPA14 HSPA1A HSPA1B HSPA1L HSPA2 HSPA4 HSPA4L HSPA5 HSPA6 HSPA8 HSPA9 HSPB1 HSPB2 HSPB8 HSPBP1 HSPD1 HSPG2 HSPH1 HTR1A HTR2A HTR2C HTR3A HTRA1 HTRA2 HTT HUWE1 HYOU1 IAPP ICAM1 ICMT IDS IER3IP1 IFI6 IFNA1 IFNB1 IFNG IGF1 IGF1R IGF2 IGF2BP1 IGF2BP2 IGF2BP3 IGF2R IGFBP1 IGFBP3 IHH IKBIP IKBKB IKBKG IL10 IL12B IL15RA IL18 IL1A IL1B IL1R1 IL1RN IL2 IL24 IL33 IL4 IL6 ILDR2 ILF2 ILF3 IMPDH2 INPP5K INS INS-IGF2 INSIG1 INSIG2 INSR IRS1 ISG15 ITGA2B ITGB1 ITGB3 ITPR1 ITPR2 ITPR3 JAGN1 JAK2 JKAMP JPH1 JPH2 JPH3 JPH4 JSRP1 JUN JUNB JUP KAT2B KCNA2 KCNB1 KCND2 KCNE1 KCNE2 KCNH2 KCNIP3 KCNIP4 KCNJ11 KCNJ2 KCNJ5 KCNMA1 KCNN4 KCNQ1 KCNQ2 KCTD17 KDELR1 KDELR2 KDELR3 KDR KDSR KEAP1 KHSRP KIF1C KL KLHL14 KLRK1 KMT2B KNG1 KPNA2 KPNB1 KRAS KRT5 KRT8 KRTCAP2 KSR1 KTN1 LACC1 LAMA2 LAMP1 LAMP2 LARP1 LARP4 LBR LCK LCLAT1 LCN2 LDAF1 LDHA LDHB LDLR LEP LGALS1 LGALS3 LGI4 LIMA1 LIMCH1 LIN28A LMAN1 LMAN1L LMAN2 LMAN2L LMBRD1 LMNA LMNB1 LNPEP LNPK LONP1 LOXL2 LPCAT1 LPCAT2 LPCAT3 LPGAT1 LPIN1 LPL LRIT3 LRP1 LRP2 LRP6 LRPAP1 LRPPRC LRRC59 LRRC8D LRRK2 LSG1 LYN M6PR MACO1 MAGEA3 MAGT1 MAN1A1 MAN1A2 MAN1B1 MANF MAOA MAOB MAP1LC3A MAP1LC3B MAP2 MAP2K1 MAP2K2 MAP2K3 MAP2K4 MAP2K6 MAP2K7 MAP3K20 MAP3K5 MAP3K7 MAPK1 MAPK10 MAPK13 MAPK14 MAPK3 MAPK8 MAPK8IP1 MAPK8IP3 MAPK9 MAPKAP1 MAPKAPK2 MAPT MARCHF5 MARCHF6 MATN3 MAVS MBTPS1 MBTPS2 MCFD2 MCL1 MCTP1 MDH2 MDM2 MECP2 MEF2A MEF2C MET MFN2 MGAT2 MGAT5 MGST1 MGST2 MIA2 MIA3 MICA MICB MIF MINPP1 MLANA MLEC MME MMGT1 MMP1 MMP13 MMP14 MMP2 MMP24-AS1-EDEM2 MMP3 MMP9 MOGS MOSPD2 MOV10 MPO MPPE1 MPZ MR1 MRE11 MSN MSR1 MSRA MSRB1 MSRB2 MSRB3 MT-CO2 MT-ND1 MTDH MTHFR MTOR MTTP MUC1 MUC5AC MX1 MYBPC3 MYC MYDGF MYH10 MYH6 MYH7 MYH9 MYO5A MYOC MYRF MZB1 NACA NAGLU NAMPT NAPA NAT8 NBAS NCK1 NCK2 NCLN NCSTN NDRG1 NDUFS4 NEU1 NF1 NFAT5 NFE2L1 NFE2L2 NFE2L3 NFKB1 NFKBIA NFYA NFYC NGF NGLY1 NHLRC1 NIBAN1 NLRP1 NLRP3 NME1 NOD1 NOD2 NOL3 NONO NOS1 NOS1AP NOS2 NOS3 NOTCH1 NOTCH2 NOTCH3 NOTCH4 NOX1 NOX4 NOX5 NPC1 NPC2 NPHS1 NPHS2 NPLOC4 NPM1 NPPA NPPB NPTX1 NPY NQO1 NR1H2 NR1H3 NR2C2 NR3C1 NR3C2 NR4A1 NRAS NRBP1 NSDHL NSF NSFL1C NSG1 NTRK2 NUCB1 NUCB2 NUCLEOLIN NUDT1 NUDT5 NUFIP2 NUP210 NUP62 NUPR1 NUS1 OAT OGT OLR1 OMA1 OPA1 OPRD1 OPRM1 OPTN ORAI1 ORMDL1 ORMDL2 ORMDL3 OS9 OSBP OSBPL1A OSBPL3 OSBPL5 OSBPL8 OTOF OTULINL OXSR1 OXT OXTR P2RX7 P3H1 P3H4 P4HA1 P4HB P4HTM PABPC1 PABPC4 PACS2 PAK1 PAK2 PARG PARK7 PARN PARP1 PARP16 PAWR PCBP2 PCK1 PCK2 PCNA PCSK1 PCSK6 PCSK9 PDCD6 PDCD6IP PDE5A PDHA1 PDIA2 PDIA3 PDIA4 PDIA5 PDIA6 PDLIM1 PDX1 PDYN PDZD8 PEF1 PEMT PENK PEX3 PFKFB3 PFN1 PGRMC1 PHB1 PHB2 PIEZO1 PIGA PIGB PIGBOS1 PIGC PIGH PIGK PIGL PIGM PIGN PIGS PIGT PIGW PIK3C3 PIK3CA PIK3CG PIK3R1 PIN1 PINK1 PITPNB PITPNM1 PKD1 PKD2 PKM PKMYT1 PKP2 PLA2G4A PLA2G4C PLA2G6 PLA2G7 PLAT PLAU PLCG1 PLD3 PLEC PLEKHF2 PLG PLIN2 PLK1 PLK3 PLN PLOD1 PLOD2 PLOD3 PLP1 PLP2 PLPP3 PMAIP1 PML PMM2 PMP22 PNKD PNPLA6 PNPLA8 POFUT1 POGLUT2 POLG POMC POMGNT2 POMP POMT1 POMT2 PON1 PON2 PON3 POR PORCN PPA1 PPARA PPARG PPARGC1A PPIA PPIB PPIF PPM1A PPM1L PPP1CA PPP1CB PPP1CC PPP1R10 PPP1R12A PPP1R12C PPP1R15A PPP1R15B PPP1R1A PPP1R2 PPP1R3A PPP1R3C PPP1R3D PPP1R7 PPP1R8 PPP2CB PPP2R1A PPP3CA PPP5C PPT1 PQBP1 PRDX1 PRDX2 PRDX3 PRDX4 PRDX5 PRDX6 PREB PREP PRKAA1 PRKAA2 PRKAB1 PRKACA PRKCA PRKCB PRKCD PRKCG PRKCSH PRKCZ PRKD1 PRKDC PRKN PRKRA PRL PRMT1 PRMT5 PRNP PROC PROS1 PRRC2C PSEN1 PSEN2 PSENEN PSIP1 PSMA1 PSMA2 PSMA3 PSMA4 PSMA5 PSMA6 PSMA7 PSMB1 PSMB2 PSMB3 PSMB4 PSMB5 PSMB6 PSMB8 PSMC2 PSMC3 PSMC4 PSMC5 PSMC6 PSMD1 PSMD10 PSMD11 PSMD12 PSMD13 PSMD2 PSMD4 PSMG1 PTDSS1 PTEN PTGDS PTGES3 PTGIS PTGS1 PTGS2 PTK2 PTK2B PTP4A1 PTPA PTPN1 PTPN11 PTPN2 PTPN3 PTS PUM3 PURA PVALB PXN QDPR QRICH1 RAB10 RAB18 RAB1A RAB1B RAB2A RAB3GAP1 RAB3GAP2 RAB6A RAB8A RAB9B RAC1 RACK1 RAD23B RAD51 RAF1 RAN RANBP2 RAP1GDS1 RARA RASGRF2 RB1 RBBP4 RBM4 RBP4 RBX1 RCN1 RCN2 RDH11 REEP1 REEP2 REEP4 REEP5 RELA REN RER1 RET RETREG1 RETREG2 RETREG3 RFT1 RHBDD1 RHBDF1 RHO RHOA RHOD RIC3 RIGI RINT1 RIPK1 RMDN3 RNASEL RNF121 RNF13 RNF139 RNF145 RNF183 RNF185 RNF186 RNF19B RNF26 RNF5 RNFT1 ROCK1 ROCK2 RORA RPA1 RPA2 RPA3 RPL10 RPL10A RPL11 RPL12 RPL13 RPL15 RPL18 RPL19 RPL21 RPL22 RPL23 RPL23A RPL24 RPL26 RPL27 RPL27A RPL28 RPL3 RPL30 RPL32 RPL34 RPL35 RPL4 RPL5 RPL6 RPL7 RPL7A RPL8 RPLP0 RPLP2 RPN1 RPN2 RPS10 RPS11 RPS14 RPS16 RPS2 RPS20 RPS21 RPS23 RPS26 RPS27 RPS27A RPS28 RPS29 RPS3 RPS3A RPS5 RPS6 RPS6KA1 RPS6KA3 RPS6KB1 RPS7 RPS8 RPS9 RPSA RPTOR RRBP1 RSAD2 RTN1 RTN2 RTN3 RTN4 RUNX2 RUVBL1 RUVBL2 RXRA RYR1 RYR2 RYR3 S100A1 S100A13 S100A8 S100A9 S100B SACM1L SAMD8 SAR1A SAR1B SARS2 SCAMP5 SCAP SCAPER SCARA3 SCARB2 SCD SCD5 SCFD1 SCG5 SCN1A SCN5A SCO2 SCP2 SCYL1 SCYL2 SDCBP SDF2 SDF2L1 SDF4 SDHA SDHB SDHC SEC11A SEC13 SEC16A SEC22A SEC22B SEC22C SEC23A SEC23B SEC23IP SEC24A SEC24B SEC24C SEC24D SEC31A SEC31B SEC61A1 SEC61A2 SEC61B SEC61G SEC62 SEC63 SEL1L SELE SELENOF SELENOK SELENON SELENOP SELENOS SELENOT SELP SEPTIN9 SERINC1 SERP1 SERP2 SERPINA1 SERPINA2 SERPINA3 SERPINC1 SERPINE1 SERPINH1 SERPINI1 SESN1 SESN2 SET SETD2 SFPQ SFTPC SGF29 SGK1 SGPL1 SGPP1 SGPP2 SGTA SHC1 SHH SHISA5 SI SIGMAR1 SIK2 SIL1 SIRT1 SIRT2 SIRT3 SIRT6 SKP1 SKP2 SLC12A1 SLC12A2 SLC1A1 SLC1A3 SLC22A5 SLC25A1 SLC25A11 SLC25A13 SLC25A4 SLC25A5 SLC25A6 SLC26A4 SLC27A2 SLC27A5 SLC2A1 SLC2A4 SLC30A5 SLC30A9 SLC33A1 SLC35A2 SLC35B1 SLC35B4 SLC37A1 SLC37A4 SLC38A2 SLC39A14 SLC39A7 SLC3A2 SLC4A1 SLC6A1 SLC6A2 SLC6A3 SLC6A4 SLC7A11 SLC8A1 SLC8A3 SLC9A1 SLN SMIM14 SMN1 SMPD1 SMPD2 SMPD4 SNAP25 SNCA SND1 SNTA1 SOAT1 SOAT2 SOCS3 SOD1 SOD2 SOD3 SORL1 SORT1 SP1 SPAG5 SPARC SPAST SPATS2L SPCS1 SPCS2 SPCS3 SPP1 SPPL2C SPPL3 SPTAN1 SPTLC1 SQLE SQSTM1 SRC SREBF1 SREBF2 SRF SRI SRP14 SRP19 SRP54 SRP68 SRP72 SRP9 SRPRA SRPRB SRXN1 SSB SSR1 SSR2 SSR3 SSR4 SST STARD3 STARD3NL STARD4 STARD5 STAT1 STAT3 STAT5A STAU1 STAU2 STBD1 STEEP1 STIM1 STIM2 STING1 STIP1 STK11 STK25 STK39 STS STT3A STT3B STUB1 STX17 STX18 STX1A STX5 STYXL1 SUCO SUMF2 SUMO1 SURF4 SVIP SYK SYNCRIP SYNE2 SYT2 SYVN1 TAB2 TANGO2 TAOK2 TAOK3 TAP1 TAP2 TAPBP TAPBPL TARDBP TBC1D20 TBK1 TBL2 TBXAS1 TCP1 TECR TECRL TERT TESPA1 TEX2 TEX264 TF TFEB TFG TFRC TG TGFA TGFB1 TGFB2 TGM2 TH THBD THBS1 THBS4 TIA1 TIAL1 TIMELESS TIMP1 TIPIN TJP1 TKT TLR2 TLR3 TLR4 TLR7 TLR8 TLR9 TM4SF20 TM6SF2 TM7SF2 TMBIM6 TMCC1 TMCC2 TMCO1 TMED1 TMED10 TMED2 TMED4 TMED7 TMED9 TMEM100 TMEM106C TMEM109 TMEM117 TMEM147 TMEM161A TMEM174 TMEM201 TMEM208 TMEM214 TMEM238L TMEM258 TMEM259 TMEM33 TMEM38B TMEM41B TMEM43 TMEM63C TMEM67 TMEM97 TMTC1 TMTC3 TMX1 TMX2 TMX3 TNF TNFRSF10B TNFRSF1A TNFSF10 TOMM20 TOMM40 TOP1 TOP2A TOR1A TOR1AIP1 TOR1AIP2 TOR1B TOR3A TP53 TP73 TPM1 TPO TPP1 TPR TPT1 TRA TRAF2 TRAF3 TRAF6 TRAM1 TRAM2 TRAP1 TRAPPC10 TRAPPC11 TRAPPC12 TRAPPC2 TRAPPC2L TRAPPC3 TRAPPC4 TRAPPC5 TRAPPC9 TRB TRDN TREM2 TREX1 TRIB3 TRIM13 TRIM21 TRIM25 TRIM28 TRIP11 TRPA1 TRPC1 TRPC3 TRPC6 TRPM2 TRPM4 TRPM8 TRPV1 TRPV4 TSC1 TSC2 TSC22D3 TSPO TTC23L TTF2 TTN TTR TUBA1A TUBA1B TUBA4A TUBB TUBB2A TUBB3 TUBB4A TUBB4B TUBB6 TUFM TUG1 TUSC3 TXN TXN2 TXNDC12 TXNDC16 TXNDC5 TXNIP TXNRD1 TYR UBA1 UBA5 UBA52 UBAC2 UBAP2L UBB UBC UBE2D1 UBE2D2 UBE2D3 UBE2G1 UBE2G2 UBE2I UBE2J1 UBE2J2 UBE2K UBE2N UBL4A UBQLN1 UBQLN2 UBQLN4 UBXN1 UBXN2B UBXN4 UBXN8 UCHL1 UCN UCP2 UCP3 UFC1 UFD1 UFL1 UFM1 UGGT1 UGGT2 UGT1A1 UGT1A10 UGT1A3 UGT1A4 UGT1A5 UGT1A6 UGT1A7 UGT1A8 UGT1A9 UGT8 ULBP1 ULBP2 ULK1 UMOD UNC93B1 UPF1 UQCRFS1 USE1 USO1 USP10 USP13 USP14 USP19 USP20 USP7 USP9X UVRAG VAMP2 VAMP7 VANGL1 VAPA VAPB VCAM1 VCL VCP VCPIP1 VDAC1 VDR VEGFA VHL VIM VKORC1 VKORC1L1 VMA12 VMA21 VMA22 VMP1 VPS13A VPS13C VRK2 VWF WDR45 WDR83OS WFS1 WIPI2 WLS WNK1 WWOX XBP1 XDH XIAP XK XPO1 XRCC5 XRCC6 XXYLT1 YBX1 YIF1A YIF1B YIPF4 YIPF5 YKT6 YOD1 YTHDF1 YTHDF2 YTHDF3 YWHAB YWHAE YWHAG YWHAH YWHAQ YWHAZ YY1 ZC3H12A ZDHHC16 ZDHHC2 ZDHHC4 ZDHHC6 ZFAND1 ZFAND2B ZFYVE1 ZFYVE27 ZMPSTE24 ZW10
